Paper: PMC9061960
Source: Rummagene, which extracts columns of genes from supplementary tables. Genes are given as human symbols even where the study used another organism, and not in the table's order.

Column: fgene-13-849789.nxml--Gene
Caption: genes (Figure 1A) and the detailed information of these SLC genes were shown in **Table 1**  The detailed information of prognosis-related SLC genes in the univariate Cox regression analysisSLC8A3SLC39A14SLC38A5SLC29A2SLC17A9SLC27A5SLC34A3SLC22A13SLC16A8SLC4A8SLC27A4SLC35G1SLC5A6SLC13A5SLC7A7SLC23A3SLC38A7SLC35A4SLC45A4SLC36A2SLC6A15SLCO2B1SLC26A10SLC7A1SLC4A5SLC35F6SLC6A11SLC9A5SLC5A7SLC43A2SLC18B1SLC2A8SLC4A10SLC35C1SLC9A6SLC38A11SLC18A1SLC6A3SLC49A2SLC25A36SLC25A37SLC33A1SLC38A9SLC35E3
Genes (43): FLVCR2 SLC13A5 SLC16A8 SLC17A9 SLC18A1 SLC18B1 SLC22A13 SLC23A3 SLC25A36 SLC25A37 SLC27A4 SLC27A5 SLC29A2 SLC2A8 SLC33A1 SLC34A3 SLC35A4 SLC35C1 SLC35E3 SLC35F6 SLC35G1 SLC36A2 SLC38A11 SLC38A5 SLC38A7 SLC38A9 SLC39A14 SLC43A2 SLC45A4 SLC4A10 SLC4A5 SLC4A8 SLC5A6 SLC5A7 SLC6A11 SLC6A15 SLC6A3 SLC7A1 SLC7A7 SLC8A3 SLC9A5 SLC9A6 SLCO2B1
